Gene lists read by software from the paper's tables and supplementary files (Rummagene). Names were converted to human gene symbols, whatever the organism studied; row order is not kept.

Genes (18): ATP1B4, BICD1, BTBD7, CLSTN2, DHRS13, DHRS9, FLT4, FNDC5, GALNT16, HCN4, LGR6, MAD2L2, MASP1, PRR11, RNF216, SEL1L3, TMEM245, ZNF521
Column: CMMM2021-4530180.nxml--Gene_symbol
Caption: 1. The top 10 downregulated DEGs and top 10 upregulated DEGs are shown in **Table 1**  Log-fold changes of the top10 upregulated DEGs and top10 downregulated DEGs in the sinus rhythm control group and atrial fibrillation patient samplesSEL1L3DHRS9FLT4BICD1LINC00608RNF216DHRS13PRR11MAD2L2ATP1B4GALNT16HCN4MASP1LGR6LOC102725271///NTMCLSTN2TMEM245BTBD7ZNF521FNDC5

Paper: PMC8741379
